Paper: PMC3438361
Gene lists read by software from the paper's tables and supplementary files (Rummagene). Names were converted to human gene symbols, whatever the organism studied; row order is not kept.

Column: v1.xml-Table_1-Carbamazepine_Gene_Relationship
Genes (31): CYP2B6 CYP3A4 CYP3A7 SULT1A1 SCN1A MIP ABCB1 CYP2C19 SLCO1A2 SLC22A5 GSTM1 CYP1A2 EPHX1 HSPA1A CYP2E1 NR1I3 RALBP1 ABCB7 UGT1A7 MPO ABCG2 NR1I2 HLA-B CYP39A1 CYP2C8 CYP3A5 MECP2 CHRNA4 IMPA2 CSTB GSTT1

Column: v1.xml-Table_1-Unnamed_3
Genes (19): UGT1A7 UGT2B7 B2M SLC22A3 SLC28A1 ATP7A HFE SLC22A11 ABCC5 SLC22A2 AMT SLC22A1 SLC22A7 TG CXCR4 CCR5 TK1 UGT1A9 ABCG2

Column: v1.xml-Table_1-Unnamed_6
Genes (16): CYP1A2 CDC34 ACVR2B SLC22A1 DDC KHDRBS3 ABCC4 SLC22A3 ABCG2 RORA EREG ABHD2 CYP2C19 SLC22A2 SLC28A1 HFE
